Paper: PMC6089400
Source: Rummagene, which extracts columns of genes from supplementary tables. Genes are given as human symbols even where the study used another organism, and not in the table's order.

Column: oncotarget-09-30731-s005.docx-0-Targets; oncotarget-09-30731.nxml--Genes
Caption: of variation (CV) obtained from quantitative analyses of the 29 peptides are shown in **Supplementary Table 4**
Genes (27): SFN, BAIAP2, TAGLN2, PSPH, VPS29, DPP7, ANXA3, RAB11B, GLO1, YWHAQ, ACTB, VTN, CA2, PRPF3, SERPINA3, CLTA, TIMM13, HSPE1, SLC3A2, HSP90AB1, ENO1, GAA, IGFBP7, RNASET2, WASF2, TPI1, LAMP2

Column: oncotarget-09-30731-s002.docx-0-Genes
Caption: These 130 candidates were selected for MRM-MS assay development and methodological verification (**Supplementary Table 1**)
Genes (124): SERPINA3, COMT, HEXA, EBP, SARNP, PFDN4, TXN, DNM1L, HPRT1, GATD3, STK25, DPP7, HLA-A, CALM3, COL12A1, MAPK14, NTPCR, RAB11B, AHCY, TOMM22, ELMOD2, LYPLA1, TMEM43, TIMM13, PREP, A2ML1, PEX19, DCTPP1, SERPINB5, HSPD1, PFDN1, SMS, FKBP1A, PGK1, DDT, SLC20A2, TFG, HSPE1, THY1, NUDT5, SLC3A2, TSN, DNAJB11, LAMP2, TRIP10, VPS29, GAA, CLTA, WASF2, ADSS2, PSPH, APLP2, DYNLRB2, ARF4, ENO1, BCCIP, SFN, TAGLN2, LAP3, CRISP1, FASN, ISG15, MMP1, AACS, GGH, SLC4A2, APOBR, UBL4A, IMPDH2, RUVBL1, NUDC, STMN1, TAX1BP3, LARP1, GLO1, COL4A2, GART, SERPINH1, PRPF3, ANKS1A, YWHAQ, CLPP, CA2, BROX, LSG1, IGFBP7, EHHADH, VTN, ANXA4, NDRG1, VAPB, KPNA4, ANXA3, RNASET2, AGRN, DPY30, NIT2, TMEM97, IRF6, RAB3GAP2, PLS3, CYP1A1, TFRC, PLIN2, DDX19B, SRC, BAIAP2, TNC, FBLN1, EGFR, RPL7L1, UBE2Z, ACOX1, PAPSS1, MTFP1, ACOT7, CNPY3, TINAGL1, TIMM8A, TPI1, PITPNB, ETV6, NUP133, HSP90AB1
